Gene lists read by software from the paper's tables and supplementary files (Rummagene). Names were converted to human gene symbols, whatever the organism studied; row order is not kept.

Genes (6): MYCN, TRERF1, CIITA, HIVEP2, IRF1, MYC
Column: fimmu-12-614773.nxml--Key_TF
Caption: KIR2DL4, CD8A, CD160, TAP1, and TAP2 data are included in TRRUST. As shown in **Table 1**  Key regulated factor of HLA I and their receptors in tumor (TRRUST)HIVEP2MYCNCIITAMYCIRF1TRERF1

Paper: PMC8281136
